Paper: PMC7254474
Source: Rummagene, which extracts columns of genes from supplementary tables. Genes are given as human symbols even where the study used another organism, and not in the table's order.

Column: mmc2.xlsx-B_Primary_proteomic_data-Unnamed_1
Caption: correcting for multiple hypothesis testing; these 288 proteins are considered the “top proteins” (see **Table S1**)  Table S1. IP and Whole-Cell Proteomic Data and Analyses, Related to Figure 3
Genes (1436): SLC30A7, MRPL27, PRKAR2A, WDR44, TARS2, SF3B3, EIF2S1, ABCF1, ACBD5, CKAP2, HMGB1, COPS5, DNAJC11, CNOT1, TOMM40, UBE2C, GFOD1, NCLN, NSFL1C, PDHA1, MRPL37, RO60, H1-0, SSR1, GSTK1, ACTN4, COLGALT1, RRBP1, STX7, RPS13, TMEM109, ERAL1, HP1BP3, MGST3, YWHAH, NAPA, HLA-A, JPT1, LRRC47, TMEM9, MRC2, UBA2, LTA4H, MICALL1, SYNCRIP, RPL38, GOLPH3, GATAD2B, DHX29, UQCC1, ISOC1, CIAPIN1, PHF6, ATP5F1C, MAGED2, NARS2, SYNGR2, GDI2, ATIC, MFN1, AAAS, MATR3, PFDN2, GAPDH, PSMA3, NRDC, RPL23A, ABCD3, RPL3, RBBP4, RAB1A, DNAJA1, RPL31, RPL15, CSDE1, EZR, ARF4, MRPS2, CREBRF, HSPA1A, PNKD, ARL6IP4, SRP72, TRIM28, EIF5A, APOO, RPL18, WBP2, PRMT5, PCNP, MRPL48, VAMP3, SCP2, RPS8, CUL3, RPL35A, KRT14, DNAJB1, HSD17B4, PSMB3, PDCD6IP, ALDH1B1, PTMA, LAMP2, RANBP1, TRIR, SRP68, SET, HNRNPH2, MRPL22, ZYX, IQGAP1, CDKAL1, HK1, DAP3, BLMH, TUBB, RAB32, MYBBP1A, HMGN2, ECH1, VCP, BRF2, PYM1, ARF3, HCCS, RPL13A, SCAF4, FLNB, MCM6, MT-ATP6, SF3B6, PPP2R1A, DNAJB11, SNX5, CUL4B, TPR, RBMX, PLOD1, PVR, YIPF6, VCL, CD63, LDLR, MRPS27, AHSA1, PPP3CB, GLS, CIRBP, LASP1, NAP1L1, PODXL2, PSMC6, AKAP12, ACLY, RANGAP1, NDUFA10, ERP29, ATAD3A, VAMP7, CCDC124, RUVBL2, AAMP, PPP1CB, EIF2S2, AMOT, SUCLG1, VDAC3, CLIC1, CANX, RPL13, SHMT2, TCEAL4, CCT2, DCTN2, DCTN1, WDHD1, POLR2H, NAP1L4, LETM1, SBDS, RPS23, NCSTN, VARS1, PDCD4, ARG2, H1-10, PPP4R2, ARCN1, TXNRD2, CYB5R1, RBM34, EEA1, CEP131, PSMD14, POLRMT, HADH, NPEPPS, SFT2D2, CDC37, TOMM70, NME2, DDB1, HYOU1, EIF2B4, STUB1, HADHA, ATP5F1B, EIF6, CPSF7, PIN4, PRRC2A, VAPB, GMPPA, LRPPRC, VIM, BCKDHA, RHOT2, SNRNP70, PPP1CA, STT3A, HACL1, TARDBP, PNPT1, PARP1, TMEM43, C2orf80, GRPEL1, KPNA1, HSPA5, CLN6, JAGN1, KRT5, NDUFS8, ACAD9, SLIRP, UQCRB, HM13, PNP, IMMT, PSMB7, NDUFS2, PUF60, RPL6, TRAFD1, SNX9, TNPO2, COA7, ACTR2, MPST, KIF4A, MARCKSL1, CCDC47, PSMC2, FEN1, H2BC12, RPL36, FKBP1A, ENAH, HAX1, EPB41L2, STRAP, ATP5MF, CAD, PGP, CFL1, ELAC2, HMGN1, NDUFS7, FAM3C, KHDRBS1, RPL14, TXNDC5, YWHAZ, CPT2, NSUN2, HDHD5, HMGN5, AIFM1, RPL10A, MTREX, ASNS, BSG, ATP6V1A, RPL11, ALDH7A1, MARCKS, ATP5F1D, PTGFRN, FBXO22, EIF3K, MRPL38, SFXN1, YY1, KRT10, ADSS2, RPS16, LOC102724594, RCN1, REEP5, KPNA6, TOMM20, RAB10, GMPS, NMT1, B4GAT1, CSTF2, PRPS2, PTMS, COLEC12, PSMC1, EIF3D, FLYWCH2, LMNB1, VASP, STIP1, EMC10, GPI, HDLBP, CTNND1, GOT1, PSMD2, DVL2, MRPS23, SNRNP200, RAB8A, M6PR, SRP19, GRB2, UBE2D3, RPS27, DRG1, MTHFD2, CLTA, ILF2, TIMM44, SRSF6, PRDX1, NAXE, WASHC4, SAMHD1, STX12, GLO1, MYH9, PSMA1, UBE2E2, NOMO3, ATPAF1, CRKL, HNRNPM, CDC42, LACTB2, TACO1, UCHL1, GLRX3, RAP1B, METAP2, ADD1, VBP1, SSRP1, AKR1B1, ABCE1, LMNA, SAR1A, LMAN2, ATP6V0A1, KRT17, PLEC, DHRS4, MESD, PDAP1, LGALS7, CKAP4, MRPS6, AHCY, ECI1, UPF1, PYCR1, CCT5, ACAA1, CALR, MRPL15, VARS2, JPT2, SNRPA1, VAT1, CSNK2A1, CKAP5, HSPA4, PSMB2, RALGAPA2, KIAA1143, HCFC1, DHCR24, SURF4, SEC63, PABPC4, CCT4, GEMIN5, TXNL1, FUBP1, NUP155, PRDX2, PPA2, FUS, GNB1, RAD23B, ATAD1, ESD, SOD2, LYAR, SEC22B, PCYOX1, SLC7A1, RPL7A, COPS3, SLC6A15, GRSF1, APP, SIPA1, GLUD1, GAR1, ATP2B4, NARS1, CDK1, USP9X, CSE1L, SNRPD3, NUCLEOLIN, PRPF3, U2SURP, ILF3, RAN, HSPA14, BTF3, PEX11B, IGF2R, DERL1, MAPRE1, NDUFA13, TUBA1B, TSLIG3A, MRI1, ANXA2, RANBP2, H1-4, DCTPP1, HELLS, SEC61B, RPS2, NACA, PFN1, GLA, DCXR, TRAM1, ECHS1, APEX1, NDUFAF2, TMEM70, VPS35, HACD3, HNRNPU, ABHD10, NKIRAS2, RNF40, TALDO1, BCAR1, XPO1, CYCS, MTCH2, LPCAT1, PPM1G, TARS1, RPS14, MAD2L1, FABP5, RPS21, LUC7L2, TKT, OCIAD1, RCC2, SF3B1, ACSL3, GPD2, CFDP1, PRPF8, SMU1, STXBP1, ACADM, PKM, TBCB, ALDH3A2, MRPS26, TIMM50, ACOT8, EIF3E, RPL10, COPS4, SUCLA2, ST13, NDUFS3, PRKCSH, CAPRIN1, LMAN1, SLC25A6, RRP1, NSUN5, S100A13, DHX36, RNPEP, PRPS1, ATP5PB, AP3S1, ABHD17A, LBR, PELO, MRPS18B, PSMD1, TPD52L2, NAA15, COPG1, ALDH18A1, FKBP2, DDT, TUFM, NNT, MSN, PLS3, DSG1, DDX24, SUPT16H, ZNF768, RAB6A, CNP, BECN2, AKAP1, RPL17, APMAP, GSR, SACM1L, SIK2, NTPCR, PPIL1, HNRNPK, TRMT10C, IPO7, TTLL12, MRPS18A, ACTB, DBN1, IARS2, MYO5A, RPS24, RPSA, PPA1, CCT6B, P4HB, FOXK1, CMTR1, UBE2N, PSMC5, KRT16, PODXL, EMD, YWHAB, GRHPR, RPS3A, MYDGF, PRRC2C, PSME3, YARS1, UBAP2, RTCB, RBM8A, TFG, PEBP1, ADSL, PSAT1, PCMT1, SLC25A22, TGOLN2, PACSIN3, IGF2BP3, HNRNPL, FARSA, FAM133B, COIL, RPL35, FARSB, SEC61A1, RAB21, RBM15, PSMD12, C1QBP, ANP32A, FUNDC2, DBNL, DNAJC5, MRPL1, MCM5, GCN1, SNRPF, TMEM33, MDH2, AARS2, HNRNPDL, CBX3, SRSF9, MACROD1, RAB5C, CA2, HNRNPH3, RPL4, ZC3H15, CSNK1A1, MTX2, IDH1, ACOX1, PDHX, PEX14, MRPS35, FAM114A2, MRPL58, TUBA1C, RCC1, RPL36A, CPSF6, CNN3, DHX57, UBQLN2, PCNA, CDS2, DDX41, YWHAQ, SLC25A4, GNAS, WDFY1, SPART, NONO, SERPINB12, VPS45, NUDT5, RDH11, SNU13, OSGEP, SCAMP2, RPS9, MRPL18, HK2, PITPNB, TIAL1, CS, RPS25, FAU, BUB3, EIF4B, SLC7A5, PLAA, UGGT1, API5, TXLNA, EIF3H, LDHB, PTK7, SPTBN1, GINS3, ATP5F1A, PYCR2, EIF4A1, KIF5B, NOLC1, PMPCA, IGF2BP1, DNAJC7, CLTC, EWSR1, TUBB4B, YTHDF2, DDR2, MRPS22, BRD2, UBB, CYB5R3, RPL8, PRDX3, NSDHL, MRPL39, SDHB, CSTB, PSMA6, PSMC4, PHGDH, CLPB, ENO1, PAICS, ASH1L, HSP90AB1, RPLP2, UBE2E3, SLC39A7, MAP4, LMNB2, DDX46, UBE2O, LAP3, YWHAE, HINT1, KRTCAP2, PCLAF, TXNRD1, OGDH, LOC102724023, SHROOM3, ANP32E, MRPL46, MYH10, EHHADH, FSCN1, EMC2, SMC1A, RPN1, EIF4A3, FLNA, DDX19A, POR, MRPS15, EMC1, RPS12, VAPA, CWC22, RAP2B, UBE2V1, MRPS34, MRPL53, PA2G4, TACC3, TOR1AIP1, HTATSF1, STXBP2, IST1, HIBCH, CSNK1E, DHX9, PSMD9, ATP6V1B2, MYADM, DIAPH3, RACK1, TMED4, SRSF4, RAB14, ARPC2, PSMB5, DDI2, SSR4, PSMA7, PITRM1, RPLP0, GOLGA2, NUDT1, CCDC158, SNRPE, CHMP4B, RPL12, NAMPT, PRPSAP1, BPNT1, ATP6V0D1, MDH1, ELAVL1, KRT6B, DECR1, LYZ, MCM2, ACOT13, MRPS14, SPTAN1, SRPRB, ZFP91, ARF5, MRPS5, USP39, DHRS7B, HSP90AA1, SLC25A13, SLC35F2, STOML2, DHX30, FKBP3, SLC3A2, RBM4B, AP1B1, SLC20A2, SEC31A, TMED10, RUVBL1, PACC1, PHB2, HNRNPA2B1, PSMD4, HDAC1, COX4I1, IDH3A, TBL2, MRPL13, EFTUD2, ACOT2, TMX2, SUB1, AGK, PXMP2, MGST1, EPRS1, DARS2, G6PD, MTUS1, DLAT, RBBP7, RAB35, MRM3, SKP1, SERPINH1, YWHAG, KPNB1, SCD, RPL19, RPL29, TXLNG, MAGOH, GFM2, SNX2, TIMM13, H4C1, NDUFV1, PSMC3, TPM3, TFAM, TMX1, SPCS3, DDX39B, NUDC, TMX3, HNRNPD, RPS26, KRT6A, PTCD3, PPP2CB, LAMP1, RAC3, TIA1, ACTR3, MSH6, COA6, RMND1, THRAP3, IDH3B, SRSF2, RPL27, KRT9, AK1, COPB2, CNOT3, RAVER1, HNRNPA3, KPNA2, EEF1G, RPS10, DLST, HADHB, FH, SF3A3, KRT13, DDX3X, RPS18, LSR, OSTC, EIF3CL, HNRNPA1, HNRNPH1, MMAB, VPS26A, ATP1A1, LARP1, HSD17B10, RPS11, CDC50A, KIF11, ACTA2, SLK, MAVS, SNX3, CPOX, TCEA1, ALDOA, STAU1, HSPD1, HNRNPR, CALU, VDAC2, SRP54, RPL28, NUP205, PSMB6, LPCAT3, EIF3A, SRRM2, RPL30, ETFB, NPTN, PEX3, MAIP1, STEAP3, HMGB2, EEF1E1, HRNR, NHERF2, SFPQ, NUP93, ABCB1, UBAP2L, MRPL17, ITGB1, BAG6, ACP1, PPP1R2, TSR3, MCMBP, MBD3, TSFM, AK2, IARS1, RAB6B, DNAJC13, ARL8B, PARK7, YBX1, RAB8B, BZW1, P3H1, SART3, HMGB3, XRN2, ALYREF, AP2A2, TSN, PPIB, ZC3HAV1, GSTP1, PMPCB, ATP6AP1, CCT3, SOAT1, SLC25A10, SLC25A5, EPHX1, NDUFAF7, ARL13B, VDAC1, EIF4G1, RPL34, MTHFD1, TCP1, SLC25A15, FKBP5, ECE1, JUP, KTN1, DNAJA2, RPS15A, AIMP1, NDUFS4, STX3, EIF4G2, NDUFV3, SRSF1, MRPL9, SCAMP1, CLUH, ATP5PO, ANXA6, GART, CSK, MRPS9, MRPS7, TBCA, CD47, RBM39, PRPF19, MRPL40, CHTOP, PEX13, EARS2, RAB9A, IVD, TRAP1, CCT7, RHOA, KRT78, SUMO2, CRYZ, FKBP10, EIF3M, PDIA3, SLC25A3, CERS2, HARS1, KARS1, PSMD11, ERP44, RSL1D1, G3BP1, SORT1, ATP5MG, SEC11A, UBE2T, SH3BGRL, RAB2A, PRDX6, PSMD13, ACAT1, TECR, MCM7, RPS6, DYNC1I2, XRCC6, SCAMP4, NDUFV2, MCM3, SMS, DYNC1H1, RPS17, SERPINB3, PPAT, GDI1, SMC2, EIF3L, LTF, TCOF1, FAF2, PTBP1, GPS1, GPT2, SLC4A1AP, AARS1, DDX6, CTTN, AZGP1, HUWE1, CCAR2, DDX17, LUC7L3, RPL5, GPN1, LARS2, SH3GL1, PSMB1, OXSR1, NPM1, RPL9, DARS1, RALGAPA1, AGPS, HMGCS1, ANP32B, EIF5B, PGAM1, MMUT, RBM25, RAB11FIP1, ATXN2L, OLA1, SMARCC1, SRP14, IDE, CKB, RRM1, GNL3, TAGLN2, GOLIM4, ACAD11, PSMD3, FLG2, SLC25A1, CLPX, SSB, POGLUT3, ALB, SNRPB2, SAMM50, EIF3B, RPL7, TPI1, CTPS1, SLC25A11, ADRM1, MT-CO2, ATP6V1H, EEF1D, TMED5, KRT80, RAB11A, ANXA5, RPA2, HSPA8, ETHE1, EIF1AX, EMC7, PLD3, RPL27A, MYL12B, GGCT, CYP51A1, ENSA, GTF2I, HPRT1, NDUFB10, P4HA1, TUBG1, IKBIP, DLD, EIF3G, LRRFIP1, PRMT1, CHORDC1, ETFA, ACTBL2, UBE2I, NIPSNAP3A, UQCRC2, ETF1, CMPK1, MTX1, DSP, SEC61G, RPS19, GANAB, CTSD, PTGES3, STMN1, EIF2S3, MIA3, CHCHD3, GSPT1, CBR1, USP14, SAE1, SLC1A5, NADK2, UFL1, YBX3, ZRANB2, RRP15, HSPE1, ESYT1, FKBP8, NAA10, PSMD7, SYPL1, ALDH9A1, NIPSNAP1, MRPL24, OAT, PPP1CC, EIF5, RPL18A, RANBP3, FKBP4, DDX21, ATXN10, PABPC1, RPL23, DNAJB6, RPS28, ENO2, HNRNPC, FASTKD4, RAP1A, PES1, USP7, CAND1, SEPTIN7, ELMOD2, MRPL19, NDUFS1, HSD17B12, MRPL43, RTN4, TRMT2A, RPL32, SRRM1, MSH2, UBA1, XRCC5, PTPN1, PTGES2, SLC25A24, KIF2C, CCAR1, NUCKS1, ADAM9, PAWR, PGK1, DNAJC2, PCYT2, PAF1, ARHGDIA, TPM4, LONP1, HNRNPAB, HNRNPA0, CDK9, HDGF, TGM3, DNM2, RALGAPB, SOD1, NSF, IPO4, RHOB, HBD, RPL26, NFS1, TFRC, PDHB, TMED2, RAB5B, CDIPT, ALDH2, NDUFA9, DCD, RPS4X, ECPAS, AP1M1, PGD, SDHA, SMC3, BYSL, TLN1, DHFR, RPS5, ERLIN2, PDIA6, PHB1, CCT6A, TMEM38B, GOT2, KDM3B, MRPL45, RAB5A, CSTA, MRPL47, CPNE3, DDX1, GPKOW, OXCT1, SRSF3, CALD1, UBE2M, DDOST, CLPTM1, WDR77, AP1G1, PDCD5, TXN, PSMA2, MORF4L1, PSMD6, SRRT, SRP9, SARS2, ARG1, PRDX4, CKMT1A, CASP14, HSP90B1, RARS1, TNPO1, USO1, DNAJC19, GFM1, LRRC59, AFG3L2, CAT, RAB4A, DPM1, FDPS, SRM, EEF1A1, CHD4, SRSF7, GHITM, PICALM, MTDH, EIF3J, SNRPD1, CAPZA1, BCAP31, SND1, SPRYD4, GNPAT, PSMA5, PSME2, ATP2A2, EEF1B2, MRPL30, PSIP1, TRIM33, TOP1, PPIA, NT5DC2, PSMA4, ZMPSTE24, TMED9, ARL6IP5, HSPA9, DDX5, PDCL3, ARID5B, ERO1A, RBM3, SNRPD2, CACYBP, IDH2, XPNPEP3, POLDIP2, DUT, RPL22, USP5, CORO1C, CISD2, CAP1, GSTM3, PNN, TRIM21, HDGFL2, SRI, RPS3, CD2AP, DTD1, IRS4, H2AC4, ME2, SLC25A17, C1orf35, ISYNA1, HIBADH, ALMS1, MAT2A, PRKDC, HSPH1, OSBP, FLII, RPL24, UQCRC1, VPS18, ALDH6A1, SCFD1, DHCR7, RBM26, ATP6V1E1, TMPO, NASP, XPO5, RAB11FIP5, TIMMDC1, ACO2, HNRNPF, FASN, ALG9, KRT1, TICAM2, ZNF207, RPS20, SF3A2, PCBP1, MCCC2, RDX, RPS7, UBE2L3, LTV1, SF3B2, CCT8, CAPZB, ATP5PD, CD2BP2, EIF4H, SCAMP3, BRI3BP, SSBP1, AHSG, IMPDH2, SERBP1, MRTO4, EEF2, RAB7A, ANXA7, LARS1, PGAM5, PSMB4, MRPL11, PCYT1A, MANF, KRT77, RPN2, ATP1B3, COPA, PYGL, SUCLG2, RBM12, KHSRP, MCM4, PCBP2, MTA2, FAR1, TST, KRT2, ACAT2, NAA50, EIF3I, SCCPDH, BLVRB, ECI2, MAGT1, DSTN, EIF3F, PRDX5, ACAA2, HSDL2, HNRNPUL2, APRT, COQ8A, PDIA4, SFXN4, MTHFD1L, IPO5, LDHA

Column: mmc2.xlsx-B_Primary_proteomic_data-Unnamed_3
Caption: correcting for multiple hypothesis testing; these 288 proteins are considered the “top proteins” (see **Table S1**)  Table S1. IP and Whole-Cell Proteomic Data and Analyses, Related to Figure 3
Genes (27): PPP2CA, CBS, ATP5MF-PTCD1, GATD3, EIF3C, UQCRFS1, HSPA1B, ACTG1, MAGOHB, PEDS1-UBE2V1, DVL3, UBE2NL, RAB11B, EIF2S3B, U2AF1, SERPINB4, RPL17-C18orf32, NME1-NME2, MYL12A, RAC1, RPL36A-HNRNPH2, PPP3CA, ACOT1, RBMXL1, UBE2D2, RBM4, ARF1

Column: mmc2.xlsx-C_Top_proteins-Unnamed_1
Caption: correcting for multiple hypothesis testing; these 288 proteins are considered the “top proteins” (see **Table S1**)  Table S1. IP and Whole-Cell Proteomic Data and Analyses, Related to Figure 3
Genes (287): SSR4, MRPL40, ECI1, DCXR, DHX30, ATP5MG, ACO2, MRPS35, SF3A3, ATAD3A, GSR, PDIA6, MRPL19, HDHD5, ACOX1, ACSL3, PTPN1, UFL1, TUFM, TMX3, MRPS18B, PLOD1, GOT2, EMC1, RPS15A, ELAC2, HSD17B10, MRPL37, IPO5, SND1, ALDH18A1, TMX2, NDUFS1, CKMT1A, DHRS4, GSTK1, TRAP1, IVD, ABCD3, STOML2, HYOU1, TMED2, ME2, NDUFAF7, ACAA1, ATP5PB, SEC22B, MRPS22, MESD, CISD2, RPN2, MTDH, NDUFV2, TMX1, OGDH, LAP3, UQCRB, FAR1, CYP51A1, VDAC1, PYCR1, HSDL2, CDKAL1, DNAJB1, PMPCB, COLGALT1, MRPS27, POLDIP2, EPRS1, NDUFS7, PDIA4, HCCS, SHMT2, PTCD3, SLC25A10, FKBP2, SLC25A13, MRPS14, CFDP1, ZFP91, ECI2, OCIAD1, ATP5MF, HM13, DDOST, ALDH1B1, HADHA, SUCLA2, NDUFA10, PMPCA, PEX3, PYCR2, PHB2, GLS, MRPS2, APOO, TIMMDC1, LETM1, HK1, COX4I1, TMED5, PRDX4, CALR, DHRS7B, LARS2, REEP5, TARS2, TACO1, TMEM33, NIPSNAP1, MRPL1, BECN2, HACL1, PDIA3, ATP5PO, SCFD1, ALDH2, RCN1, HSPA5, TECR, ALDH7A1, MRPL22, LRPPRC, SUCLG2, MRPL39, LRRC59, SEC61A1, ACBD5, SLC25A4, CERS2, ATAD1, SSBP1, ERAL1, ACOT8, MFN1, SLC25A11, CLPB, TICAM2, CHCHD3, PRDX3, HSP90B1, CYCS, GLUD1, ATP5F1C, VDAC3, COA7, SRP14, GFM1, MRPS9, HSPD1, TSFM, TOMM20, SLC25A6, NIPSNAP3A, ACADM, SUCLG1, HADH, PHB1, MRPL11, RPL35A, EMC10, DLD, PRKCSH, AGK, DLAT, ATP2A2, EMC7, VAPA, CKAP4, SLC25A24, ATP5F1D, LOC102724023, XPNPEP3, PPIB, PEX11B, MAIP1, CALU, SLIRP, SERPINH1, IDH1, UGGT1, TMEM70, HSPA9, EARS2, SFXN1, IMMT, FH, GANAB, MRPL46, MANF, RPS23, MMUT, HIBADH, GNPAT, HMGB1, MRPS26, MTX2, ALDH3A2, ARL6IP5, SDHA, SLC25A17, NDUFV3, UQCRC2, MRPL45, PDHA1, SPCS3, KARS1, ETFA, RPL15, KRTCAP2, MRPS6, DNAJB11, GRHPR, PGAM5, CCDC47, PEX14, UQCRC1, MCCC2, VCP, SLC25A1, OAT, DHCR7, ERP29, ATP6V1E1, SLC25A5, TFAM, PNPT1, DECR1, LDHB, CS, CAT, NCLN, SDHB, CANX, HSD17B4, PDHB, TOMM40, ECHS1, ACAT1, VDAC2, SLC25A15, HSD17B12, CYB5R3, ACOT2, RDH11, ATP5F1A, JAGN1, PXMP2, C1QBP, EMD, MRPL9, IDH2, IDH3A, LDHA, MRPS23, SLC25A3, MMAB, ERLIN2, MDH2, HSPE1, PRKAR2A, NOMO3, VARS2, ATP5F1B, FAF2, HADHB, AGPS, STT3A, NT5DC2, DLST, MRPS5, MTHFD1L, AARS2, ECH1, AIFM1, SAMM50, PEX13, ESYT1, SCP2, SEC61B, ERP44, MRPL58, ISOC1, ARID5B, BCAP31, NDUFS2, GPD2
